Source: Rummagene, which extracts columns of genes from supplementary tables. Genes are given as human symbols even where the study used another organism, and not in the table's order.

Genes (6): FKRP, DMD, DMPK, DYSF, POGLUT1, SGCA
Column: 40778_2018_Article_145.nxml--Muscular_dystrophy
Caption: type of cell or tissue in the body, including skeletal muscle cells and cardiomyocytes [**1**]  MD iPSC lines discussed in this reviewDMDLGMD2BFSHDLGMD2DLGMD2ZLGMD2IDM1

Paper: PMC6244555
